Paper: PMC7084676
Gene lists read by software from the paper's tables and supplementary files (Rummagene). Names were converted to human gene symbols, whatever the organism studied; row order is not kept.

Column: ijms-21-01687.nxml--Unnamed_0
Caption: a high coverage (at least 100×). Variants occurring in at least 26 different genes (**Table 1**)  Genes currently associated with Brugada syndromeSCN5ASCN10ASCN1BSCN2BSCN3BRANGRFGPD1LCACNA1CCACNA2D1CACNB2TRPM4PKP2ABCC9HCN4KCND2KCND3KCNE3KCNE5KCNJ8TPM1MYBPC3SEMA3AFGF12SLMAPHEY2LRRC10
Genes (26): ABCC9 CACNA1C CACNA2D1 CACNB2 FGF12 GPD1L HCN4 HEY2 KCND2 KCND3 KCNE3 KCNE5 KCNJ8 LRRC10 MYBPC3 PKP2 RANGRF SCN10A SCN1B SCN2B SCN3B SCN5A SEMA3A SLMAP TPM1 TRPM4
